Paper: PMC7893642
Gene lists read by software from the paper's tables and supplementary files (Rummagene). Names were converted to human gene symbols, whatever the organism studied; row order is not kept.

Column: v1.xml-Table_3-Protein_symbol1
Genes (19): GRN, STAB1, ABTB2, NID1, ATRN, WIF1, RNF138, THBS4, THBS1, TLN1, PBX2, COMP, OTOG, UBQLN1, CREBZF, FBN1, AARS1, MMADHC, XPC
